Paper: PMC11166646
Gene lists read by software from the paper's tables and supplementary files (Rummagene). Names were converted to human gene symbols, whatever the organism studied; row order is not kept.

Column: 41467_2023_41995_MOESM4_ESM.xlsx-Pre_vs_FL_472_genes-Feature_ID
Genes (336): RNF112, CNGB1, GREP1, PLA2G2D, HNF1B, NTRK2, IRGC, FGF23, SIGLEC8, KLK12, MT-ND4, RSPO4, FGF21, CLSTN2, METRN, MT-ND6, NFASC, NPHP4, ANTXR1, OR10Q1, TEX19, B3GNT7, SNAP91, SAG, PYCR1, VCX3B, NKX6-2, FIBIN, TEAD3, TULP2, LHPP, KRT83, KIAA1755, SUSD2, MT-CO2, CHIT1, NR2E3, DNAI1, TRIM50, SLC30A2, KPNA7, LMAN1L, ACTRT2, ALPG, KCNB1, KDM4D, BPIFA3, KIF1A, H2BW2, DUSP26, MOGAT2, BICDL2, ZAR1, KCNK7, GABRA2, OR2M3, SMLR1, CCDC157, KCNJ11, ADRA2B, SLC2A10, PIERCE1, MTNR1B, FGFR3, KRTAP4-4, TRPM1, MYH6, CHRM1, TENM2, MT-ND5, HRC, FGF5, PADI1, SPATA31C2, DIRAS2, PCDHB4, IFITM10, ITGA11, CCBE1, GALNT16, KLHL40, NRK, SLC1A6, CCIN, BARHL2, C1orf226, ACTA1, MYOM3, PLCXD3, SMOC1, HELT, CRHR2, GRK1, SERPINF2, TREH, KRTAP26-1, JPH3, CCDC74A, ANGPTL3, SPATA31A3, MT-CO3, SHANK2, CFAP46, MT-CYB, GJC2, DZIP1, ARHGDIG, EGR2, EIF4E1B, KRT78, HSPB6, DLK1, WNT5A, AJUBA, OSR1, KCNQ2, OR7D2, SLC25A18, SLC38A3, TPSG1, TRPV6, FAM47C, TBX4, KCNJ5, LIN7B, OR10H2, TACC2, IL40, NXPH1, ZNRF3, RIPK4, ART5, GNRH2, SRL, OR2T34, INCA1, IGSF9, CT47B1, NPAS4, UCN3, SLC45A2, DKK2, CRYGN, CIMAP1D, GOLGA6L6, H1-8, ESYT3, GPR20, GUCA1A, CCDC184, RGMA, ADCY1, NHLH1, EPX, MT-ND2, COL22A1, MPP3, SBK3, CIMIP5, PTHLH, PNPLA5, KLHL34, SLC22A13, ANKFN1, NEFM, C10orf53, KCNK9, TREML4, WFIKKN2, DUOX2, RASGRF1, TLE6, DMKN, PTPN5, ABCG4, CSPG4, MT-CO1, CTF1, DSCAML1, PHYHIP, CHPF, GPR63, GRM1, KRT14, GAP43, DBX1, PAK5, PRKCG, MT-ND4L, IYD, OR2Y1, SLC35G3, NPFFR2, PLCE1, INHBC, INSYN1, WDR86, LRRC10, ITPRID1, SAMD13, PROM2, DAND5, GRIA4, NPHS1, PROKR2, SLC22A7, C1QTNF8, FER1L5, GBX1, MATN4, FEV, RND2, NXPE1, KRT75, CAMK1G, SSTR3, VWA1, IL20RA, UBE2QL1, GABRG3, RP1L1, MT3, SPATA31F3, SAMD11, GCGR, IGFBP1, PRSS21, KDM4E, FOXC2, ODAD3, CYP2F1, CNTNAP5, GOLGA6L1, HOXA3, TYRO3, STC2, SYNDIG1, GRHL3, IGFBPL1, SCNN1G, MT-ND3, HGFAC, BMX, RAX2, SCN10A, SLC4A9, NEU2, RASD2, RASGEF1C, PKMYT1, EMID1, VWA7, FZD9, VHLL, P2RX2, PPP1R1B, NRXN1, DNAH10, PSG4, GPHA2, SEMA6D, TEX13B, FAM135B, TMEM179, KRTAP4-12, SACK1E, MT-ATP8, NXPE4, SLC6A19, TMEM235, KLF17, RNASE10, MT-ATP6, ATP1A4, HS6ST2, TTC34, SMR3A, CBARP, ABCC11, CEBPE, SLC13A5, LRRC38, MEIS3, VGLL3, POMT2, GLB1L3, SHF, KRT80, PGLYRP4, GPR37, CYP1A1, FFAR1, RASEF, WTIP, TIGD7, SPEF1, TSPEAR, CCNP, LGI4, HECW1, MAB21L4, TBC1D28, ERICH5, CNGA3, NTRK1, POTEC, AQP12B, DOC2A, CTCFL, IL22RA1, NCCRP1, TMEM59L, ELF3, ALX4, TSGA10IP, IZUMO1, GRID2IP, RDH8, MT-ND1, KRT71, SLC35E4, FUT6, EFNB3, SPATA31C1, KRT85, ADAMTSL3, WSCD2, P2RY6, TNC, CDX4, FOXH1, INHBE, MMP15, NPBWR2, CA12, BARX1

Column: 41467_2023_41995_MOESM5_ESM.xlsx-64samples_filtered_466genes-Feature_ID
Genes (431): SLITRK5, LYPLAL1, SLC4A1, GNA14, MT-ND4, TMEM94, ARHGAP10, PKHD1L1, MBTD1, TLK1, PARD3, RAPGEF3, PTPRJ, PAX2, GET1, AKT2, UIMC1, CIMAP1C, UTY, TET3, PCGF5, ASPSCR1, IGSF9B, GSAP, DLG5, HIF1AN, SLC2A3, PRKCZ, DAPP1, MEMO1, ELOVL7, SHMT2, MCF2L, BLTP3A, HGD, OSBP2, BPGM, CRACD, REM2, C1QL3, PDZD2, TOB2, UBE2I, MAP3K7CL, GRIP2, LIMS1, CCER1, HDAC9, GTF3C5, GPR179, KCNMA1, NFAM1, ITGB1, BRPF3, BEND2, WDR44, TRIM71, GOLGA6L2, HELZ2, RP1L1, ZFAND3, CCDC78, LZTS1, MKI67, TCHH, ESPNL, RPA1, PROX1, FGD5, XIRP1, CNTNAP4, NRGN, SLC1A5, PITHD1, NT5C3A, LETM1, MUC4, PRG4, ZDHHC12, AGAP1, GPR26, DCAF11, PLEKHG4B, BSN, CNST, KIF1A, TUBB1, BCAT2, MSANTD3, DPH7, ALPK3, MAP3K5, PKD1L2, R3HCC1, CDC42BPG, KRT78, FAM186A, TTBK1, IBA57, COX6B2, ELAC2, EIF4G3, ADORA1, PPP2R3B, PIM1, HBA1, CYP2S1, BEGAIN, THBS1, VDAC3, RANBP9, CLCN3, RXRA, FCGBP, TMEM165, GRIN2C, ONECUT3, SH3BGRL2, B3GAT1, TRIB2, HERPUD2, TPP1, UBE2F, CD9, TBX1, MEIS3, KIAA1614, NCOA5, POLE2, PRKAR2B, ARHGAP4, QTMAN, UBE2O, TSR2, CHST1, TMEM179, TESK1, MT-ND4L, CELSR3, TMEFF1, CLU, VPS13A, CXCL5, CDKAL1, PRR21, RSU1, ZSWIM4, TBX3, ZXDC, GTPBP6, OBSCN, N4BP3, SDK1, RHBDF1, CACNA1A, KLHL29, RADIL, CRPPA, TMEM201, AMD1, NFIC, DPP6, DLX5, SLC22A11, SEMA3B, KCNA7, HYDIN, AKAP19, ALDH1L1, LAT, GPC4, MMRN1, MT-CO1, EPPK1, HR, IGF2BP3, KLHL3, NR4A1, SHANK3, DYNLRB1, CEP170B, NKX2-4, DAD1, PANX2, RBFOX3, EVPL, ASIC2, LEPROT, NPR1, TRIM24, IGFN1, FZD5, TRIM29, RHOBTB1, SRCIN1, MT-ATP6, PHYHIP, SH3BGRL, SRGN, ZNF541, STRN3, ATP8A1, MUC2, P3H3, MARCHF2, KRT2, GRID1, SELENBP1, GPRIN2, TBX18, HACD4, AQP6, TSPAN17, CDS1, NPHP4, BCAR1, AACS, TARS3, CAMKK1, ARHGAP18, RHOBTB3, ANKRD30BL, CENPF, SPTBN4, PDE5A, LEPR, PPBP, PGRMC1, ZBTB47, GDPD5, VCL, PAX6, WTIP, MXI1, SVIP, CAMK2B, CD226, RBM28, MORC1, KRT9, CALHM2, FAM43B, AMER2, MUC21, ROBO3, C19orf47, DTX1, PSMG1, WDR41, RBM20, DGKE, PPP2R2C, ASAP2, TRAPPC2, MICALL1, CORO1C, RTL6, FAM131B, SPARC, TNFSF4, MAX, MT-CO3, CNOT12, RASA1, RPS6KL1, MCUR1, GBA2, FOXE1, GP1BA, LZTS3, GRM4, TACC2, NYNRIN, SCN4A, ARHGAP23, ADGRD1, ALAS2, SHISA7, NDUFA5, CNTLN, APBB2, SLC37A1, PKN2, TICAM1, PPFIA1, ELFN1, ARMC8, MT-ND5, B2M, ALAD, PITX2, CAPN10, PARN, USB1, FHDC1, SLC34A1, ITM2B, OPA3, KCNJ12, ZNF213, MT-ND3, MED12L, C6orf132, APLF, ZNF768, SASH1, MT-ATP8, KCTD17, ALDH3B1, SH3BP4, SULT1A1, RNF2, MUC6, SSC5D, CAVIN2, MT-ND6, CACNG8, PLXNB1, PPP2R2D, AGRN, TAGLN2, HEY2, DNAJC16, SPCS3, OSR1, PPIL2, TMEM106C, TRAK2, DOCK6, ANKRD28, RRP12, PDXK, GUCY1B1, MT-CO2, APP, UGGT1, NEXN, RYR1, ZNF618, RAB37, CCDC175, BTNL9, LIPA, SPATA31C2, MAGI1, EGF, SHH, SLC24A3, UNC5B, MT-ND1, KIF2A, CHADL, GRM2, MCC, OGFOD3, PROM2, HIC2, PHLDB1, RAB27B, SPEG, YPEL5, KLHDC1, TNS1, FIP1L1, F5, UBAP2, THRA, PYGL, TRIM41, SEMA6A, ASPH, PTGS1, ARMC5, CHD9, GRIN3B, SHANK2, SMAD7, MN1, MUC12, MMD, H2AC6, VWA1, SGK1, UXS1, FANCL, GOLGA6L1, ASB1, NRXN2, SPPL3, ZDHHC18, ATP6V1E1, ZNF496, VEGFA, PCLO, COL27A1, NACAD, RAP1B, MUC16, MT-CYB, ANKS6, ASGR2, ANO6, JAM3, LTBP1, MUC5B, CLDN19, MT-ND2, ORC4, HLA-A, NPBWR1, RAI1, LMLN, PITPNM3, ISLR2, SLC25A37, RGS18, LCOR, STARD9, F13A1, DNM3, MICALL2, OST4, KANK2, SOHLH1, RHBDD1, GRAP2, CHRNA4, TBC1D16, CEP70, SUSD1, AKT1

Column: 41467_2023_41995_MOESM6_ESM.xlsx-Correlation_and_annotation-Unnamed_0
Genes (431): SLC4A1, GPR179, IGF2BP3, XIRP1, IBA57, POLE2, CHRNA4, TTBK1, ITM2B, RBM28, GTF3C5, NPR1, EIF4G3, UBAP2, FAM131B, LEPROT, KRT9, MUC21, OGFOD3, MXI1, MT-CO1, RAP1B, PTPRJ, RBFOX3, BCAR1, KCTD17, TMEM94, SULT1A1, PITX2, MT-ATP8, MT-ND4, CIMAP1C, SOHLH1, SRCIN1, KLHL29, SPATA31C2, C19orf47, LMLN, C1QL3, UBE2F, CAMKK1, PRKAR2B, PRG4, NT5C3A, AKAP19, LIMS1, MN1, ARHGAP18, MT-CO3, ADGRD1, TRIM71, ARMC5, UXS1, RP1L1, GOLGA6L1, CYP2S1, SHMT2, LZTS1, HGD, MUC5B, GPC4, CEP170B, PHLDB1, TMEM165, TRIB2, MT-CYB, ANO6, ASB1, MUC4, MCC, OSBP2, TBX1, GRM2, ALAD, HACD4, NFIC, PAX6, KLHDC1, DCAF11, TSR2, MSANTD3, LIPA, RYR1, PPP2R2D, DOCK6, ZNF496, SMAD7, SRGN, SLC34A1, GPR26, MEIS3, P3H3, KRT78, PKHD1L1, EPPK1, GDPD5, PROM2, THRA, WTIP, JAM3, MAX, PCLO, UBE2I, CRPPA, DPP6, BPGM, CACNA1A, GRIN3B, TMEM106C, ISLR2, DNAJC16, NEXN, F13A1, ZDHHC12, ALDH3B1, ZDHHC18, CCDC175, SLC25A37, VCL, DAPP1, NYNRIN, MCF2L, MT-CO2, TESK1, ANKRD30BL, F5, STARD9, PKN2, GRAP2, NRXN2, CAVIN2, DNM3, CAPN10, TRAPPC2, KIF2A, CELSR3, HIF1AN, ADORA1, ALPK3, ZSWIM4, IGFN1, PLEKHG4B, ELFN1, GRM4, ASPH, RTL6, PYGL, RBM20, GPRIN2, SGK1, RGS18, FZD5, WDR41, APLF, AACS, AMER2, AQP6, DLG5, CENPF, RAI1, ZBTB47, WDR44, CDS1, NCOA5, LYPLAL1, HYDIN, SSC5D, RPS6KL1, FGD5, PITPNM3, TNFSF4, SEMA6A, TBX3, SH3BGRL2, MORC1, SHISA7, CNTNAP4, SPCS3, MT-ND5, EVPL, TMEM201, HR, MUC2, LAT, CNOT12, SPPL3, CLCN3, C6orf132, RRP12, CLDN19, ONECUT3, REM2, PRKCZ, PAX2, SHANK3, KRT2, LCOR, HERPUD2, ARHGAP4, TOB2, KIAA1614, GRIN2C, CCDC78, CLU, R3HCC1, TET3, ALDH1L1, QTMAN, LEPR, ELOVL7, MKI67, TPP1, SCN4A, RHOBTB3, RASA1, NPBWR1, HBA1, MCAT, SUSD1, DAD1, ATP8A1, TMEFF1, SVIP, VWA1, ASIC2, CNST, H2AC6, MAP3K5, MT-ND3, AGRN, BLTP3A, TAGLN2, RAB27B, KCNJ12, PRR21, PITHD1, RHOBTB1, PDZD2, NRGN, MT-ND2, SEMA3B, APBB2, BRPF3, GP1BA, PSMG1, CRACD, ZNF541, MUC6, TCHH, NACAD, RAPGEF3, FAM43B, NR4A1, PPFIA1, OBSCN, SH3BP4, CEP70, HLA-A, BTNL9, SLITRK5, TNS1, CDC42BPG, CD9, FIP1L1, GOLGA6L2, HELZ2, PGRMC1, SDK1, HIC2, TRIM41, PKD1L2, COL27A1, ATP6V1E1, MT-ND1, DGKE, TRAK2, BEGAIN, MUC16, SLC24A3, ARHGAP10, GRID1, LZTS3, NPHP4, CORO1C, TUBB1, CCER1, FOXE1, PDXK, SLC2A3, GUCY1B1, SLC22A11, ALAS2, B3GAT1, OPA3, MMD, CALHM2, ESPNL, SELENBP1, IGSF9B, SASH1, MEMO1, PANX2, ASPSCR1, PPP2R2C, ASAP2, OST4, TBC1D16, CHD9, NFAM1, MBTD1, TRIM29, DLX5, GTPBP6, VPS13A, MT-ND4L, AGAP1, CD226, GNA14, NKX2-4, CHST1, UTY, USB1, GRIP2, BEND2, PPIL2, TMEM179, RHBDF1, FCGBP, RADIL, FANCL, PROX1, TSPAN17, N4BP3, MICALL1, BSN, KLHL3, FAM186A, ANKS6, SHANK2, KANK2, UGGT1, ITGB1, CAMK2B, B2M, SLC37A1, AKT1, PDE5A, RAB37, MAP3K7CL, ARHGAP23, ZFAND3, CACNG8, ZNF213, ZXDC, VDAC3, MT-ND6, YPEL5, ARMC8, GET1, UBE2O, LETM1, SPTBN4, TICAM1, PHYHIP, HDAC9, MAGI1, ELAC2, PIM1, ASGR2, ANKRD28, MED12L, TBX18, SPARC, RPA1, CHADL, TACC2, MCUR1, UIMC1, SPEG, MT-ATP6, PPP2R3B, RSU1, EGF, GSAP, ORC4, KIF1A, KCNA7, DTX1, HEY2, KCNMA1, LTBP1, ZNF618, PCGF5, PPBP, DYNLRB1, SH3BGRL, UNC5B, PTGS1, ZNF768, AKT2, PARN, RHBDD1, MMRN1, RXRA, RNF2, STRN3, RANBP9, OSR1, CNTLN, TARS3, SLC1A5, CDKAL1, DPH7, THBS1, GBA2, SHH, PLXNB1, APP, VEGFA, TLK1, TRIM24, MUC12, BCAT2, AMD1, FHDC1, PARD3, CXCL5, ROBO3, COX6B2, NDUFA5, MICALL2

Column: 41467_2023_41995_MOESM7_ESM.xlsx-TGB_063_Input_vs_IP_504genes-Feature_ID
Genes (443): CWC25, AP1G2, SALL4, PLEKHA1, NR5A1, PKD1L2, CHRM3, MLXIPL, TARDBP, PPP2R2C, KCNQ2, ADAMTSL1, ANKRD36, WFS1, ROBO3, NSF, UNC80, SRL, NKX2-3, GSG1L, TACC2, RELN, KSR2, CYLD, COL4A2, SVEP1, LOXL1, P3H3, ODAD1, WDFY4, KCNF1, SYT12, MT-ND1, MT-CO2, ST6GAL2, NR2E1, SERINC2, NBPF1, KCNN3, CCDC141, ATP8A2, HHIPL1, SCN5A, AKR1C2, TH, CDK6, UBE4A, DNAI2, RPH3A, CPNE7, ANKHD1, RBMS1, ARSI, FOXA2, PARP14, WDR87, CCNI2, LCAT, DOCK6, GGT5, SDK1, RAB44, SLC30A6, DNAH9, GPR26, GALNT1, CTNNA2, KCNQ5, LDLRAD3, POLR2M, CEBPB, PCNX1, FLYWCH2, KIAA0319, DNAJB5, FAXC, PLEKHG4B, PLEKHN1, RHBDL3, IYD, TAS1R3, APOB, SALL3, KCTD8, ZFPM1, TMEM132D, DENND2B, KIAA1549L, BAG6, RPS3, DBN1, ALDH1B1, ZNF480, ABLIM2, PLA2G4C, MXRA5, FKBP10, KIF26B, OTUD7A, SPEG, MYORG, CNGB1, ADGRV1, TBX19, CFAP95, CEPT1, TRIM38, SLC5A9, SLC22A3, TNPO2, LIMD1, RANGAP1, MAPK4, RYR1, IL24, HECW2, MT-ND2, UNC79, EPAS1, CFAP221, RPL18A, CRYAB, MYO15A, BOC, FRMD4A, GAREM2, ZNF141, GRIN2B, PRPH2, TMEM132B, RPS14, SMIM9, CCN4, RAP1GAP, ARHGEF16, OSR1, LHFPL4, CACNA1G, HYDIN, TCHH, SRGAP3, ATP1A4, TWIST1, C6orf132, LMTK1, SEC16B, LRFN3, ZNF568, PRDM6, SLC16A8, DNAH11, CFAP144, HUNK, SEL1L3, FBXO40, GCK, AFAP1L1, EEF1A2, ZNF462, SPHKAP, BICDL2, PRG4, AKR1C1, LTBP2, NOX5, SACK1H, EGFR, ZNF532, CAVIN3, KCNJ12, PARP15, PRKACG, ERG, ACAN, SUGP2, FRMD1, CHDH, MT-ND4, HLA-DRA, ARHGEF28, CEP83, CABP7, TNNI1, STK32B, TUNAR, SOX6, NRXN2, GNPDA1, SHANK3, SORBS2, TBC1D30, PHKB, KIAA1217, SHANK2, PTPRF, N4BP3, CACNA1B, GPRC5B, ACADS, WDR35, PIEZO2, MPDZ, CACNA1C, SORBS1, ZFHX4, CIT, DAB2IP, PXDN, MYBPC2, SIRPG, CDH11, SACK1F, RSPO1, IL16, ZNF75A, ZNF704, KCNG2, ST3GAL2, CHST3, DDX24, PWP2, SMYD3, VASH2, CCDC17, OGDHL, SEMA6C, NR4A3, FAT1, EML1, PRDM11, ARHGEF17, COBL, MON2, NCOA4, SHROOM2, CNKSR3, PPP2CB, HNF1B, MEX3D, TAF1D, DLL1, FBLN2, VPS13C, MMACHC, CDH5, ZNF219, BLTP1, MYH10, RHBDF1, RIMKLA, CADPS, TTN, COL26A1, BMAL2, HBB, FZD9, VPS25, CD74, WNK2, FCGR2A, SLC17A7, AP3D1, SLAIN1, DST, NRXN3, NCS1, CDH8, DDX17, CAMK2B, CADM1, ZSCAN22, NLRP7, CGNL1, CARD9, CA12, IGSF9, TMEM39B, ZNF771, ROBO1, C1orf35, NCKAP5, MT-ND3, MAB21L4, SLC6A1, HDAC3, BAMBI, DNAH17, MAPT, NAMPT, SRSF1, SRCIN1, FOXI3, ATP2B3, ANKRD30BL, CCDC40, TRA2A, COXFA4L2, HLA-DMB, PTGDR2, SREBF2, ZNF628, TFCP2, ARPC4-TTLL3, TTLL7, ELF3, POLR3GL, OTX1, MT-ATP6, IRGM, ASB13, WNT9A, MT-ND5, CELSR2, FAM131C, CD52, GPR179, ZNF70, CSF1, PLCD3, VAT1L, SSX2IP, NEUROD2, MT-ND4L, PAXX, ZNF324B, NPTX1, SHISA9, PLXNA2, MUC16, TMPRSS4, SV2B, KLRG2, MYH6, KCNIP3, MUC12, ZNRF1, CLGN, APOO, DMRTA2, HDGFL1, HECW1, NFASC, NES, OTOF, CSMD3, LRRTM1, ZNF211, DMRT2, ADCY2, ALDH1A2, HMGXB4, MT-CYB, AP5S1, LZTS1, GRIK3, CDK2AP1, FAM234B, EEF2, KAZN, FNDC1, MT-CO3, CAMK4, GLB1L, XKR7, DCLK3, MT-CO1, HSPA2, POLR3K, MMAB, MTCL1, ZNF320, GSTM5, GPRC5A, ANKRD36C, NR6A1, NPHP1, EN1, CAVIN1, REST, NKX2-5, TBXA2R, TRPM3, MT-ND6, TMEM185A, TRAPPC4, RAB12, THSD4, CEACAM3, IGF2BP1, KCNK15, MAGOH, TPO, FHDC1, IZUMO1R, LRRC15, ADCY1, ASTN1, CHD5, ADRA2A, PHLDB1, KIAA1671, LAMP1, RAB3B, MSANTD1, NBPF15, ATP4A, KIF6, ANKRD37, DNAJC18, CBS, MYT1L, RPE65, LPIN2, RIMBP2, CNNM1, DMKN, CNDP1, NOL11, NYNRIN, HLA-DRB1, PALD1, CDC27, CUX2, COL9A2, ITIH5, FGF13, AHNAK2, CERS1, MUC5AC, ANKRD30A, RPS6, MMP15, KIAA0825, JCAD, OGT, PDZRN3, TUG1, FREM2, RHOJ, NAT16, ACP7, EHMT2, RPL11
